Paper: PMC9242832
Gene lists read by software from the paper's tables and supplementary files (Rummagene). Names were converted to human gene symbols, whatever the organism studied; row order is not kept.

Column: br-57-2-164-supple2.xlsx-S2-NMF_Marker_Selection; br-57-2-164-supple2.xlsx-S4-rrDLBCL_cohort_Pearson_Correlation_Similarity_Matrix_and_Pearson_Correlation_Significance_aligned_to_display_TP53
Caption: integrated patient and targeted sequencing panel data from the Rushton analysis into 127 profiles (**Supplementary Fig. 1**)
Genes (89): ADGRL3, ARID1A, ATM, B2M, BCL10, BCL2, BCL6, BCL7A, BIRC6, BTG2, CARD11, CCND1, CCND3, CD22, CD58, CD79B, CDC50A, CDKN2A, CDKN2B, CIITA, CREBBP, CXCR4, DAZAP1, DDX3X, EBF1, EP300, ETS1, ETV6, EZH2, FAS, FAT4, FBXO11, FOXO1, GNA13, GNAI2, GRHPR, H1-2, H1-4, HMCN1, HVCN1, ID3, IGLL5, IL4R, IRF4, IRF8, JUNB, KLHL6, KMT2C, KMT2D, LCOR, MEF2B, MPEG1, MS4A1, MYC, MYD88, NFKB1, NFKBIE, NFKBIZ, NOTCH1, NOTCH2, OSGIN1, P2RY8, PIM1, PIM2, POU2F2, PRAMEF1, RB1, RFX7, RHOA, S1PR2, SGK1, SIN3A, SMARCA4, SOCS1, SPEN, STAT6, TAF1, TAF1L, TBL1XR1, TET2, TMSB4X, TNFAIP3, TNFRSF14, TP53, UBR5, XPO1, ZC3H12A, ZFP36L1, ZNF608

Column: br-57-2-164-supple2.xlsx-S3-Composition_of_RR_alterations_in_pre-treatment_and_post-treatment_cases
Caption: integrated patient and targeted sequencing panel data from the Rushton analysis into 127 profiles (**Supplementary Fig. 1**)
Genes (11): BCL2, CD79B, CREBBP, EZH2, H1-2, H1-4, PIM1, SOCS1, STAT6, TNFRSF14, TP53

Column: br-57-2-164-supple2.xlsx-S5-TP53_Pearson_Distance_Analyses_3_DLBCL_cohorts_1_rrDLBCL_cohort
Caption: integrated patient and targeted sequencing panel data from the Rushton analysis into 127 profiles (**Supplementary Fig. 1**)
Genes (88): ADGRL3, ARID1A, ATM, B2M, BCL10, BCL2, BCL6, BCL7A, BIRC6, BTG2, CARD11, CCND1, CCND3, CD22, CD58, CD79B, CDC50A, CDKN2A, CDKN2B, CIITA, CREBBP, CXCR4, DAZAP1, DDX3X, EBF1, EP300, ETS1, ETV6, EZH2, FAS, FAT4, FBXO11, FOXO1, GNA13, GNAI2, GRHPR, H1-2, H1-4, HMCN1, HVCN1, ID3, IGLL5, IL4R, IRF4, IRF8, JUNB, KLHL6, KMT2C, KMT2D, LCOR, MEF2B, MPEG1, MS4A1, MYC, MYD88, NFKB1, NFKBIE, NFKBIZ, NOTCH1, NOTCH2, OSGIN1, P2RY8, PIM1, PIM2, POU2F2, PRAMEF1, RB1, RFX7, RHOA, S1PR2, SGK1, SIN3A, SMARCA4, SOCS1, SPEN, STAT6, TAF1, TAF1L, TBL1XR1, TET2, TMSB4X, TNFAIP3, TNFRSF14, UBR5, XPO1, ZC3H12A, ZFP36L1, ZNF608

Column: br-57-2-164-supple2.xlsx-S5-Unnamed_4
Caption: integrated patient and targeted sequencing panel data from the Rushton analysis into 127 profiles (**Supplementary Fig. 1**)
Genes (87): ARID1A, ATM, B2M, BCL10, BCL2, BCL6, BCL7A, BCOR, BLM, BRAF, BTK, CARD11, CCND3, CD70, CD79A, CD79B, CDC50A, CDKN2A, CIITA, CREBBP, CXCR4, DNMT3A, EBF1, EGR1, EP300, ETV6, EZH2, FAS, FAT1, FAT3, FAT4, FBXO11, FOXO1, GNA13, H1-2, H1-4, ID3, IKZF1, IKZF3, IRF1, IRF4, IRF8, ITPKB, KLF2, KLHL6, KMT2C, KMT2D, KRAS, LTB, MAP2K1, MEF2B, MGA, MPEG1, MYD88, NF1, NFKBIA, NFKBIE, NOTCH1, NOTCH2, P2RY8, PAX5, PDS5B, PIK3CD, PIK3R1, PIM1, POU2AF1, PRKCB, PTEN, PTPN6, PTPRC, RASA2, RHOA, ROBO1, SMARCA4, SOCS1, SPEN, SPIB, SRSF2, STAT3, STAT6, TBL1XR1, TET2, TLR2, TNF, TNFRSF14, XPO1, ZFP36L1

Column: br-57-2-164-supple2.xlsx-S5-Unnamed_8
Caption: integrated patient and targeted sequencing panel data from the Rushton analysis into 127 profiles (**Supplementary Fig. 1**)
Genes (147): ACTB, ANKRD17, ARID1A, ARID1B, ARID5B, ATM, ATR, B2M, BCL10, BCL2, BCL6, BCL7A, BIRC6, BRAF, BRINP3, BTBD3, BTG1, BTG2, BTK, CARD11, CASP8, CBLB, CCND3, CD22, CD58, CD70, CD79B, CD83, CDC50A, CDC73, CDKN2A, CHD1, CHD8, CHST2, CIITA, CREBBP, CXCR4, DCAF6, DDX10, DDX3X, DICER1, DNMT3A, DUSP2, EBF1, EP300, ETS1, ETV6, EZH2, FAS, FBXW7, FOXO1, FOXP1, FUBP1, GNA13, GNAI2, GNAS, GOLGA5, H1-4, HNRNPD, HNRNPU, HRAS, IKBKB, IKZF3, IL16, INO80, IRF4, IRF8, JAK1, JAK3, JUNB, KCMF1, KLHL14, KLHL6, KMT2C, KRAS, LIN54, MAGT1, MAP2K1, MAP4K4, MARK1, MCL1, MECOM, MEF2B, MET, MGA, MSH2, MSH6, MTOR, MYB, MYC, MYD88, NCOR1, NF1, NFKB2, NFKBIA, NFKBIE, NOTCH2, PAX5, PHF6, PIK3CD, PIK3R1, PIM1, PIM2, POU2F2, PRDM1, PTEN, PTPN6, PTPRK, RARA, RB1, RHOA, RRAGC, RUNX1, S1PR2, SETD1B, SETD2, SETD5, SF3B1, SGK1, SMARCA4, SOCS1, SPEN, STAT3, STAT5B, STAT6, SYK, TAF1, TBL1XR1, TCL1A, TET2, TGFBR2, TIPARP, TMSB4X, TNFAIP3, TNFRSF14, TOX, UBE2A, UBR5, WAC, XPO1, YY1, ZBTB7A, ZEB2, ZFAT, ZFX, ZNF292, ZNF608

Column: br-57-2-164-supple2.xlsx-S5-Unnamed_12
Caption: integrated patient and targeted sequencing panel data from the Rushton analysis into 127 profiles (**Supplementary Fig. 1**)
Genes (167): ACTB, ADAM8, ADAMTS12, ADGRL3, ADPRHL1, ANO8, APRT, ARID1A, ARID3A, ARID5B, ATM, ATP6AP1, ATP6V1B2, B2M, BATF, BCL10, BCL2, BCL6, BCL7A, BCR, BIRC6, BLNK, BORCS8-MEF2B, BRAF, BTG1, BTG2, BTK, C1R, CARD11, CCND1, CCND3, CD22, CD274, CD36, CD58, CD70, CD74, CD79B, CD83, CDC50A, CDKN2A, CIITA, CLTC, CPS1, CREBBP, CXCR4, DDX3X, DGKI, DSEL, DSG4, DYSF, EBF1, EIF4A2, EP300, ETS1, ETV6, EZH2, FAS, FAT4, FBXO11, FCGR2A, FCGR2B, FHIT, FOXO1, GABRB3, GHDC, GNA13, GNAI2, GRHPR, H1-2, H1-4, H3C2, HLA-B, HMCN1, HVCN1, ID3, IGFBP7, IGLL5, IL4R, INO80, IRF4, IRF8, JUNB, KHDRBS2, KLHL6, KMT2C, KMT2D, KRAS, LCOR, MEF2B, MKI67, MPEG1, MS4A1, MYC, MYD88, MYOM2, NFKB1, NFKBIA, NFKBIE, NFKBIZ, NLRC5, NOTCH1, NR3C1, OR2M4, P2RY8, PACRGL, PCBP1, PCLO, PDS5B, PHF6, PIM1, PIM2, POU2F2, PRDM1, PRKCD, PRKDC, PRPF40A, PTPN1, RB1, RBM38, RFX7, RFXAP, RHEX, RHOA, RIMS1, RYR3, S1PR2, SEMA4A, SERPINB1, SETD1B, SETD2, SGK1, SIN3A, SMARCA4, SOCS1, SPEN, ST8SIA1, STAT3, STAT6, TAF1, TAF1L, TAOK1, TBCC, TBL1XR1, TCF3, TET2, TFAP4, THSD7A, TMEM121, TMSB4X, TNFAIP3, TNFRSF14, TNFSF9, TOX, UBE2A, UBR4, UBR5, UNC5C, UNC5D, USP7, VMP1, XPO1, ZC3H12A, ZFP36L1, ZNF552, ZNF595, ZNF608
